Gene lists read by software from the paper's tables and supplementary files (Rummagene). Names were converted to human gene symbols, whatever the organism studied; row order is not kept.

Genes (5): ZNF146, OPRM1, TRIB2, EYS, CNIH3
Column: 13722_2021_Article_278.nxml--Alleles
Caption: reported outcomes that reached the threshold of significance set for this systematic review (Table **4**)  Summary of SNP outcome associationsA/?CNIH3C/TOPRM1TRIB2ZNF146EYSA/G

Paper: PMC8627063
